Paper: PMC11390458
Gene lists read by software from the paper's tables and supplementary files (Rummagene). Names were converted to human gene symbols, whatever the organism studied; row order is not kept.

Column: DataSheet1.pdf-2-Amplification
Genes (6): SND1, ELK4, TMBIM6, MORF4L1, APPL1, SPEN
